Source: Rummagene, which extracts columns of genes from supplementary tables. Genes are given as human symbols even where the study used another organism, and not in the table's order.

Genes (2346): A1CF, A2ML1, AASDH, ABCA10, ABCA12, ABCA13, ABCA4, ABCA5, ABCA8, ABCB11, ABCB5, ABCC12, ABCC2, ABCC6, ABCC9, ABCD4, ABCF1, ABCG2, ABCG5, ABI3BP, ABLIM3, ACACB, ACBD7, ACO1, ACOT7, ACOX3, ACSBG2, ACTN2, ACTR8, ACVR2A, ACVR2B, ADAM11, ADAMTS13, ADAMTS2, ADAMTS20, ADAMTS6, ADAMTSL2, ADAT3, ADCK2, ADCY4, ADCY7, ADCY8, ADCY9, ADD1, ADGB, ADGRB1, ADGRB2, ADGRD1, ADGRE1, ADGRG3, ADGRG4, ADGRL2, ADGRV1, ADM5, ADORA1, ADPRS, AEBP1, AEBP2, AFF1, AFF3, AGBL1, AGBL2, AGBL4, AGER, AGL, AGMO, AGRN, AGTPBP1, AGXT, AGXT2, AHI1, AHSP, AKAP1, AKAP10, AKAP11, AKAP12, AKAP7, AKAP9, AKNA, AKNAD1, AKR1E2, ALDH18A1, ALDH1L1, ALDH1L2, ALKBH4, ALLC, ALMS1, ALOX15B, ALPK1, ALPK2, ALPK3, ALS2, ALX1, ALX3, ALX4, AMH, AMIGO2, AMIGO3, AMN, AMPD1, AMPD3, AMPH, AMZ1, ANGEL1, ANGPTL4, ANGPTL8, ANK2, ANKLE2, ANKMY1, ANKRD27, ANKRD29, ANKRD30B, ANKRD40, ANKRD42, ANKRD50, ANKS1B, ANKS3, ANO1, ANO10, ANO9, AOX1, AP1B1, AP3B1, AP5S1, AP5Z1, APAF1, APBB1, APC2, APCDD1L, APLF, APOB, APOBR, APOL2, APOL3, AQP1, AQP5, AQP6, ARAP1, ARAP2, ARAP3, ARB2A, AREL1, ARFGEF3, ARHGAP11A, ARHGAP17, ARHGAP31, ARHGAP32, ARHGAP39, ARHGDIB, ARHGEF11, ARHGEF16, ARHGEF19, ARHGEF25, ARHGEF4, ARHGEF7, ARID5A, ARL13B, ARL6IP5, ARMCX5-GPRASP2, ARMH4, ARPP21, ARRB2, ARRDC5, ARSB, ARSD, ARSH, ARSJ, ART4, ASAP3, ASB16, ASCL3, ASIC4, ASPG, ASPM, ASXL2, ASXL3, ATF6, ATG2A, ATG2B, ATG4C, ATG4D, ATIC, ATL2, ATM, ATP10A, ATP13A3, ATP13A5, ATP2A3, ATP2B4, ATP5F1A, ATP6AP1, ATP6V0A1, ATP6V0A2, ATP6V1A, ATP6V1G1, ATP8A1, ATP8B2, ATP9A, ATPAF2, ATR, ATRAID, ATRNL1, ATXN1L, ATXN7L1, AUTS2, AXIN2, B3GLCT, B3GNT4, B4GALT3, BAHCC1, BAMBI, BARD1, BAZ2A, BBC3, BBOF1, BBS12, BBS4, BBS9, BCAR1, BCAR3, BCAS1, BCORL1, BDP1, BEND2, BEND3, BICC1, BICRAL, BIN3, BKGD, BLK, BLTP3A, BLVRA, BLVRB, BMP3, BMP4, BMPER, BNC2, BOD1L1, BORCS6, BPIFB2, BRCA1, BRD10, BRD2, BRD4, BSPRY, BTBD3, BTG2, BTN1A1, BTN2A1, BUB1B, C10orf67, C10orf95, C11orf16, C1S, C1orf146, C1orf87, C1orf94, C2CD2, C2CD3, C2orf81, C3orf38, C3orf62, C6, C6orf89, C7, CABIN1, CABLES2, CABP4, CACNA1A, CACNA1E, CACNA1G, CACNA1H, CACNA1I, CACNA1S, CACNA2D3, CACNA2D4, CACNB1, CACNB2, CADPS2, CAMK1G, CAMK2G, CAMKK2, CAMTA1, CAPN3, CAPN9, CAPSL, CARD9, CARNS1, CARS1, CASD1, CASKIN1, CASP6, CASP8AP2, CASQ2, CASZ1, CATSPERD, CATSPERE, CBFA2T2, CBLB, CBX2, CBY3, CC2D1A, CC2D2A, CCDC116, CCDC117, CCDC120, CCDC136, CCDC146, CCDC15, CCDC154, CCDC170, CCDC175, CCDC180, CCDC183, CCDC185, CCDC186, CCDC191, CCDC198, CCDC28A, CCDC39, CCDC40, CCDC54, CCDC60, CCDC63, CCDC66, CCDC73, CCDC80, CCDC83, CCDC85B, CCDC88A, CCDC88B, CCDC88C, CCDC9, CCDC93, CCL5, CCNA1, CCNDBP1, CCNJL, CCR5, CCR8, CCT3, CD101, CD163L1, CD24, CD244, CD300LF, CD63, CD70, CDC20B, CDC42BPG, CDCA2, CDCP1, CDH10, CDH11, CDH16, CDH23, CDH24, CDH3, CDH9, CDHR1, CDHR2, CDHR4, CDKN1B, CDKN2A, CEACAM19, CEACAM20, CECR2, CELF5, CEMIP, CENPE, CENPF, CENPI, CEP104, CEP120, CEP162, CEP164, CEP170B, CEP192, CEP290, CEP350, CEP70, CEP72, CEP78, CEP83, CEP85L, CEP97, CES2, CFAP119, CFAP276, CFAP43, CFAP44, CFAP54, CFAP70, CFAP74, CHAC1, CHAT, CHCT1, CHD7, CHDH, CHERP, CHFR, CHL1, CHRNE, CHST10, CHURC1-FNTB, CIB4, CIDEB, CILP, CIMAP1A, CIMAP1D, CIMAP2, CISH, CLASP2, CLCA2, CLCA4, CLCNKB, CLDN1, CLDN11, CLDN17, CLDN3, CLEC2A, CLEC2D, CLEC4F, CLEC4G, CLIP1, CLMN, CLMP, CLNK, CLPSL1, CLTA, CLTCL1, CLUH, CLUL1, CMKLR2, CMPK2, CMTM1, CMYA5, CNBD1, CNGA3, CNGB3, CNIH4, CNKSR2, CNOT12, CNOT6, CNPY4, CNR2, CNTN2, CNTN6, CNTRL, COA7, COBL, COG3, COL10A1, COL14A1, COL15A1, COL17A1, COL1A1, COL27A1, COL4A2, COL4A3, COL4A5, COL4A6, COL6A3, COL6A5, COL6A6, COL7A1, COL8A2, COL9A2, COMMD2, COPB2, COPE, CORO1A, COX18, CP, CPD, CPED1, CPLANE1, CPNE7, CPQ, CPT2, CPZ, CR2, CRAMP1, CRAT, CREG2, CRISPLD2, CRLF1, CRYBG2, CRYGC, CSMD1, CSMD3, CSNK1D, CSRNP1, CST3, CSTPP1, CTCFL, CTNNA3, CTNND1, CTNS, CTSD, CTSH, CTSL, CUL2, CUX2, CWC25, CYB561A3, CYFIP1, CYP2U1, CYP39A1, CYP4F22, CYSLTR1, CYTL1, DAAM2, DAG1, DAGLA, DAGLB, DAPK2, DBN1, DCANP1, DCBLD1, DCBLD2, DCC, DCLRE1A, DCTN1, DCTN4, DDAH1, DDHD2, DDR1, DDX18, DDX20, DDX24, DDX3X, DDX42, DDX60, DEAF1, DELE1, DENND2D, DENND3, DENND4C, DENND5A, DENND5B, DES, DGKA, DGKB, DGKK, DGKQ, DGUOK, DHCR7, DHRS12, DHRS9, DHX15, DHX16, DIABLO, DIDO1, DIMT1, DIS3L2, DISP2, DISP3, DKC1, DKK1, DLEC1, DLG3, DLG5, DMKN, DMRTC2, DMTN, DMXL1, DMXL2, DNA2, DNAAF1, DNAAF10, DNAAF5, DNAH1, DNAH10, DNAH11, DNAH12, DNAH14, DNAH2, DNAH3, DNAH7, DNAH9, DNAI2, DNAJB7, DNAJC2, DNAJC6, DNER, DNM2, DOCK2, DOCK5, DOK7, DOLK, DOP1A, DOP1B, DPP10, DPRX, DPYSL3, DPYSL5, DRC10, DRC3, DSCAM, DSG3, DSG4, DSP, DSPP, DST, DSTYK, DTWD2, DUOX1, DUOX2, DUSP1, DYNC2H1, DYNC2I1, DYRK1B, DYSF, DYTN, DZIP1, E2F1, E2F7, EBF4, ECM2, ECPAS, ECT2, EDN1, EEA1, EEF1A2, EEF1D, EFCAB6, EFHC1, EFHC2, EFS, EGF, EGLN1, EHBP1, EHBP1L1, EHD4, EHHADH, EIF2AK4, EIF2D, EIF2S3, ELAC2, ELAPOR1, ELAPOR2, ELFN1, ELL, ELMOD2, ELN, ELOA, ELOA2, ELP4, EMID1, EMILIN1, ENSA, ENTPD1, ENTREP1, ENTREP3, EP300, EP400, EPB41, EPB41L2, EPB41L3, EPB41L4A, EPB41L4B, EPB41L5, EPB42, EPCIP, EPG5, EPHA3, EPHA8, EPHB2, EPHX3, EPN1, ERBB2, ERC2, ERCC4, ERI1, ERICH5, ERMARD, ERN1, ERVFRD-1, ESYT3, ETFA, ETFBKMT, ETV3, EVI2A, EXD2, EXO1, EXOC3L4, EXPH5, FAAH2, FAHD1, FAM110A, FAM131B, FAM135A, FAM13A, FAM161A, FAM163A, FAM181A, FAM181B, FAM186B, FAM217A, FAM3B, FAM53C, FANCD2OS, FANK1, FAP, FARP1, FARSB, FAS, FASTKD1, FASTKD4, FAT1, FAT2, FAT3, FAT4, FBH1, FBLIM1, FBLN2, FBN2, FBN3, FBXL14, FBXL22, FBXL4, FBXO10, FBXO33, FBXO39, FBXO4, FBXO5, FCAMR, FCER2, FCF1, FCRL3, FCRLA, FCSK, FECH, FEM1B, FER1L6, FEZ1, FGD5, FGF5, FGFBP3, FGL1, FHIP1A, FHOD3, FICD, FILIP1, FKBP5, FLII, FLNB, FLT3, FLT4, FMN1, FMO1, FMO2, FMO4, FMR1, FN1, FNBP4, FNDC3A, FOCAD, FOXA1, FOXC2, FOXH1, FOXI1, FOXRED1, FPGT, FRAS1, FREM1, FRMD3, FRMD4B, FRMD7, FRMPD2, FRY, FRYL, FSCN2, FUCA1, FUOM, FZD8, G6PC2, GAB4, GABBR2, GABRE, GABRG3, GALNT13, GALNT14, GALNT16, GALNT3, GAMT, GAPVD1, GAR1, GAREM1, GARIN5B, GAS2L1, GAS6, GATB, GCAT, GCFC2, GCH1, GCN1, GCNT2, GEMIN5, GFAP, GFI1B, GFM2, GGA1, GGN, GIGYF2, GIMAP1-GIMAP5, GIT2, GJA10, GJD4, GK, GLCE, GLI1, GLIPR2, GLMN, GLP2R, GLT1D1, GMPPA, GNB1L, GNL1, GOLGA2, GOLGA3, GOLGA4, GOLGA5, GOLGB1, GOLPH3, GORAB, GOSR2, GP1BA, GPAM, GPATCH3, GPC1, GPC5, GPN3, GPR139, GPR146, GPR149, GPR155, GPR179, GPR180, GPR22, GPR25, GPR26, GPR27, GPR37, GPRC6A, GPRIN3, GRAMD1B, GREB1, GRIN3B, GRIP2, GRM3, GRM7, GRXCR1, GSE1, GSG1L, GSK3B, GSN, GTF2E1, GTF3C2, GTPBP2, GUCY2C, GUSB, GXYLT2, GYS2, GZMH, GZMM, H1-3, HACL2, HAL, HAND2, HASPIN, HAUS5, HAVCR2, HCN1, HDGFL1, HDHD5, HDLBP, HEATR1, HEATR3, HEATR4, HEATR5B, HECTD4, HELLS, HELQ, HELZ2, HEPHL1, HERC2, HERPUD2, HES6, HEXIM2, HEY2, HHIP, HID1, HIPK1, HIVEP1, HIVEP3, HJURP, HLA-DPB1, HLTF, HMCN1, HMGCLL1, HNF1A, HNRNPF, HOOK2, HOXA7, HOXD12, HPN, HPS1, HPS4, HPS5, HPS6, HPX, HRG, HSDL2, HSPG2, HTR2A, HTR3A, HTR3B, HTRA4, HTT, HYDIN, ICAM3, ICOS, IDH3A, IFFO1, IFI44L, IFIT2, IFT140, IFTAP, IGFALS, IGHMBP2, IGIP, IGSF10, IGSF22, IGSF5, IGSF8, IGSF9, IKZF3, IL11, IL17RC, IL1R1, IL1R2, IL23R, IL27, IL31RA, IL33R, IL5RA, IL6ST, IL7R, IMMT, INHBE, INMT, INO80, INO80D, INPP5E, INSIG2, INSL3, INTS1, INTS12, INTS2, INTU, IP6K2, IPO5, IQCH, IQGAP1, IQUB, IRAG1, IRAK4, IREB2, IRF2BPL, IRS1, IRS2, IRX6, ITFG2, ITGA10, ITGA2B, ITGA3, ITGA9, ITGB2, ITGB6, ITGB8, ITIH6, ITK, ITLN2, ITPR1, ITPRID1, ITPRID2, IYD, JAKMIP2, JAML, JDP2, JMJD1C, JMJD4, JMY, JPH1, JPH2, JUP, KALRN, KANK1, KANK2, KAT6A, KCNAB1, KCND1, KCNH6, KCNK10, KCNQ3, KCP, KDM4C, KDM4E, KDM5A, KDM5C, KDM6A, KDM6B, KERA, KIAA0586, KIAA0753, KIAA0930, KIAA1217, KIAA1549L, KIAA1586, KIAA1671, KIAA1755, KIDINS220, KIF13B, KIF15, KIF1A, KIF1B, KIF1C, KIF20B, KIF21B, KIF22, KIF23, KIF26A, KIF2B, KIF7, KIF9, KIFC3, KIR3DL1, KIR3DL3, KIRREL2, KL, KLF11, KLF8, KLHDC8B, KLHL11, KLHL27, KLHL32, KLHL36, KLHL38, KLLN, KLRC4, KMT2B, KMT2C, KMT2E, KMT5B, KNDC1, KNG1, KNL1, KPRP, KRCC1, KRI1, KRT12, KRT2, KRT20, KRT23, KRT35, KRTAP27-1, KYAT1, L2HGDH, L3MBTL1, L3MBTL3, LAMA1, LAMA2, LAMA3, LAMA4, LAMA5, LAMB4, LAMC1, LAMC2, LAMP3, LAP3, LARP1, LARS1, LARS2, LBP, LCA5L, LCORL, LCP1, LDLR, LDLRAD2, LDLRAD3, LDLRAP1, LENG1, LGALS16, LGALS3, LGI4, LGR5, LGSN, LHCGR, LHX1, LIMCH1, LIPM, LMAN1L, LMF2, LMNTD2, LMO7, LNPEP, LONP1, LONP2, LONRF3, LPIN1, LPIN2, LRCH3, LRMDA, LRP1, LRP2, LRP4, LRPPRC, LRRC14B, LRRC17, LRRC31, LRRC34, LRRC4, LRRC43, LRRC4B, LRRC56, LRRC75B, LRRCC1, LRRK1, LRRK2, LRRN1, LRSAM1, LRTM3, LSG1, LTBP1, LTBP2, LTBP4, LTK, LTN1, LURAP1L, LY6D, LY6G5C, LY75-CD302, LYST, MAB21L4, MACF1, MAGEA11, MAGEB1, MAGI2, MAK, MAK16, MAML1, MAN2B2, MAN2C1, MANBA, MANEA, MAP1B, MAP2, MAP3K1, MAP3K13, MAP3K4, MAP3K6, MAP4, MAP4K5, MAP9, MAPK3, MARCKS, MARK3, MARVELD2, MASP2, MAST2, MAST3, MAST4, MASTL, MAT2B, MATN4, MBD5, MC3R, MCM2, MCM3AP, MCMBP, MCTP1, MCTP2, MDN1, MECOM, MECR, MED1, MED12L, MED14, MED17, MEFV, MEGF6, MEGF8, MEIOB, MEIOC, MEOX1, MEP1A, METAP2, METTL22, METTL27, MGAM2, MGARP, MGAT2, MGAT5, MGP, MGRN1, MIA3, MICAL3, MICALL1, MICU3, MIDEAS, MIDN, MIGA1, MINAR1, MISO1, MKI67, MKKS, MLANA, MLIP, MLKL, MLLT1, MLYCD, MMP17, MMP21, MMP9, MMS22L, MNMIP1, MOCOS, MOCS1, MON1A, MORC1, MORN1, MOV10, MOXD1, MRGPRG, MRI1, MROH2B, MRPL51, MRPL53, MRPS15, MRPS21, MRS2, MSH5, MSL2, MSLN, MTFR1, MTHFD2L, MTMR11, MTMR2, MTMR8, MTO1, MTRF1, MTRR, MTUS1, MTX1, MUC16, MUC19, MUC2, MUC3A, MUC5AC, MUC5B, MUC6, MVD, MYADML2, MYBPC2, MYBPH, MYC, MYH13, MYH14, MYLK3, MYO15A, MYO15B, MYO18B, MYO1F, MYO1G, MYO3A, MYO5B, MYO7B, MYO9A, MYOCD, MYOM3, MYOT, MYOZ2, N4BP3, NAA16, NAAA, NAB2, NABP1, NADSYN1, NAF1, NAGPA, NAGS, NALF2, NARS1, NAT1, NAT10, NBEA, NBEAL1, NCAM2, NCAPD3, NCOR2, NDEL1, NDNF, NDP, NDST1, NDST4, NDUFAF6, NDUFV3, NEBL, NECTIN4, NEDD1, NEDD9, NEIL3, NEK10, NEK8, NEK9, NELL1, NEMP2, NET1, NEU3, NEURL3, NEUROD4, NEXMIF, NFASC, NFAT5, NFATC1, NFE2L3, NFKB1, NFKBIE, NFXL1, NGLY1, NIBAN1, NINL, NIPAL4, NIPBL, NISCH, NLGN4Y, NLRP5, NLRP6, NLRP7, NLRP9, NME4, NME8, NOA1, NOAZFP, NOC3L, NOM1, NOP53, NOP9, NOS1, NOSIP, NOTCH1, NOTCH2, NOTO, NOXA1, NOXRED1, NPAP1, NPC1L1, NPHP4, NPHS1, NPL, NPNT, NPVF, NR1D2, NR1I2, NR2C2, NR2F6, NR6A1, NRDC, NRDE2, NSMCE1, NSUN4, NSUN6, NT5DC1, NTHL1, NTN4, NTNG2, NUB1, NUBP1, NUCLEOLIN, NUDT16L1, NUDT18, NUDT7, NUF2, NUFIP2, NUP153, NUP160, NUP210L, NUP214, NVL, NWD2, NYAP2, OAF, OAS3, OBI1, OBSCN, OBSL1, OC90, OCSTAMP, OGDH, OGDHL, OGFRL1, OLIG3, OPHN1, OPLAH, OPN4, OR10A4, OR10C1, OR10G3, OR10H3, OR10H4, OR10V1, OR11G2, OR1K1, OR2AP1, OR2T11, OR4C16, OR4C3, OR4C45, OR4D1, OR4D11, OR4X1, OR51E1, OR51M1, OR52D1, OR52H1, OR5AC2, OR6B1, OR7A17, OR8U8, OR9G9, OR9Q2, ORC5, OSBPL1A, OSBPL3, OSBPL7, OSBPL9, OTOP3, OTUD1, OXA1L, OXER1, OXSM, P2RX7, P3H4, P4HA1, P4HA3, PABPC1, PABPC1L, PABPC4, PABPC4L, PABPN1L, PACRG, PADI3, PADI4, PADI6, PAH, PALB2, PAM16, PAPOLG, PAQR8, PARP12, PARP9, PARVG, PASD1, PATZ1, PAWR, PBX4, PBXIP1, PCDH1, PCDH15, PCDHA1, PCDHAC2, PCDHGA10, PCGF2, PCLO, PCM1, PCNT, PCNX2, PCNX4, PCSK1, PCTP, PCYOX1, PDCD11, PDE4DIP, PDE6A, PDE8A, PDGFC, PDILT, PDK4, PDX1, PDZD8, PDZRN3, PELP1, PER2, PEX11G, PFKFB1, PGAP6, PGBD5, PGM3, PHACTR3, PHAX, PHKA1, PHLPP1, PHLPP2, PHYH, PI3, PI4K2A, PI4KA, PICALM, PIEZO1, PIEZO2, PIGB, PIGQ, PIGR, PIGT, PIK3C2B, PIK3C2G, PIK3CA, PIK3CD, PIKFYVE, PINK1, PIP4K2B, PIPOX, PITPNM3, PITRM1, PITX2, PIWIL4, PJVK, PKD1L1, PKD1L2, PKD2L1, PKDCC, PKDREJ, PKHD1L1, PKN1, PKN3, PLA2G3, PLA2G4C, PLA2R1, PLAA, PLAG1, PLAU, PLAUR, PLB1, PLCB2, PLCB3, PLCH1, PLCXD2, PLD1, PLD2, PLEC, PLEKHA5, PLEKHA6, PLEKHG2, PLEKHG3, PLEKHG5, PLEKHH1, PLEKHH2, PLEKHH3, PLEKHM3, PLEKHS1, PLK2, PLK5, PLPP5, PLS1, PLXNA2, PLXNA4, PLXNB1, PLXNB3, PMEL, PNISR, PNMA3, PNMA8A, PNPLA1, PNPLA7, PNPLA8, POGLUT3, POLI, POLQ, POLR1A, POLR2H, POLR3B, POLR3F, PON3, POP1, POU2F2, POU4F1, POU4F2, PPAN, PPM1A, PPP1R3B, PPP1R9A, PPP4R3B, PRDM1, PRDM14, PREX2, PRIM2, PRKAG3, PRKAR2A, PRKCSH, PRKD3, PRKDC, PRKN, PRMT3, PROB1, PROCR, PROP1, PRR35, PRRC2B, PRRC2C, PRSS23, PRSS27, PRSS37, PSD, PSD2, PSD3, PSMB10, PSMD2, PSME4, PSTPIP2, PTAFR, PTCD1, PTCH1, PTCHD4, PTEN, PTGER1, PTGFRN, PTGS1, PTPDC1, PTPN13, PTPN3, PTPN9, PTPRB, PTPRD, PTPRJ, PTPRZ1, PTTG1IP, PTX4, PUF60, PUM3, PUS3, PWP2, PYGL, PYGM, QTMAN, R3HDM1, RAB11FIP5, RABGGTA, RAD50, RAG1, RALGAPA2, RALGAPB, RANBP17, RASAL3, RASGRF1, RASL10B, RASL12, RASSF1, RASSF9, RB1CC1, RBM20, RBM28, RBM44, RBM6, RBMXL2, RC3H1, RC3H2, RECK, RECQL4, RESF1, RET, REV3L, RFT1, RFTN2, RGS11, RGS13, RGS9, RHBDD1, RHBDD2, RHEX, RHOA, RHOT2, RIC8B, RIOK1, RIOX2, RIPOR3, RIT2, RITA1, RMDN2, RMP64, RNASE11, RNASEK, RNF10, RNF103, RNF122, RNF130, RNF167, RNF185, RNF208, RNF213, RNF215, RNF25, RNFT1, RNMT, RNPEP, ROCK1, ROCK2, RORA, ROS1, RP1L1, RPAP2, RPE65, RPN2, RPP38, RPRD1B, RPS6KB2, RPS6KC1, RPUSD1, RREB1, RRN3, RRP12, RRP1B, RSL1D1, RTEL1, RTL1, RTN4RL1, RTN4RL2, RTTN, RUFY3, RWDD1, RXYLT1, RYR1, RYR2, RYR3, SACK1G, SALL1, SAMD15, SAMD3, SAMD9, SAMSN1, SARNP, SART1, SASH1, SBF1, SCAF4, SCAMP4, SCAP, SCAPER, SCARB1, SCEL, SCGB1D1, SCIMP, SCN10A, SCN1B, SCN7A, SCNN1B, SCRN2, SCUBE1, SDC2, SDC4, SDCBP2, SDCCAG8, SDHAF3, SDS, SEC14L5, SEC16B, SEC23B, SEC24A, SEC31B, SELENOO, SELENOV, SEMA4C, SENP2, SENP5, SENP6, SEPSECS, SEPTIN4, SERINC2, SERPINA11, SERPINA6, SERPINB10, SERPINB3, SERPINB7, SERPINB8, SERPINF1, SERPINI2, SETD1A, SETX, SEZ6L, SF3A1, SFI1, SFMBT1, SFRP5, SFXN5, SGSM2, SGTB, SH2D4A, SH3BP1, SH3TC2, SHANK1, SHISA7, SHPK, SHPRH, SHROOM1, SHROOM3, SI, SIAH2, SIGLEC12, SIGLEC6, SIK1, SIK2, SIPA1L2, SIRT7, SKA3, SLC10A1, SLC10A2, SLC10A6, SLC11A1, SLC12A2, SLC12A8, SLC12A9, SLC16A1, SLC16A12, SLC16A14, SLC16A8, SLC17A1, SLC17A4, SLC17A5, SLC18A1, SLC22A11, SLC22A25, SLC22A3, SLC24A3, SLC25A24, SLC25A48, SLC26A1, SLC26A8, SLC27A2, SLC27A5, SLC28A3, SLC29A2, SLC2A4, SLC2A5, SLC2A6, SLC30A9, SLC35A1, SLC35A4, SLC35B3, SLC35E2B, SLC35F5, SLC35G4, SLC38A11, SLC38A12, SLC38A9, SLC39A11, SLC39A3, SLC3A1, SLC44A1, SLC44A3, SLC44A4, SLC47A1, SLC4A2, SLC5A10, SLC5A12, SLC5A2, SLC5A5, SLC60A2, SLC67A1, SLC6A13, SLC6A14, SLC7A14, SLC7A2, SLC7A5, SLC7A8, SLC9A4, SLCO2A1, SLCO4C1, SLF1, SLF2, SLIT2, SLK, SMAP1, SMC2, SMC4, SMG5, SMIM14, SMIM3, SMPD3, SMYD1, SMYD4, SNAPC3, SNAPC4, SNCAIP, SNED1, SNRK, SNRPN, SOAT2, SOHLH2, SORL1, SOWAHC, SPACA3, SPAG8, SPAG9, SPART, SPATA18, SPATA31D1, SPATA31H1, SPATA6L, SPDYC, SPDYE4, SPECC1L, SPEF1, SPEM2, SPG11, SPHK1, SPIDR, SPINK1, SPIRE2, SPON1, SPOP, SPRED2, SPRTN, SPTA1, SPTB, SPTBN1, SPTY2D1, SQSTM1, SRCAP, SREBF2, SRFBP1, SRGAP2, SRMS, SRRM2, SSH1, ST14, ST6GALNAC1, STAB2, STAC, STAG1, STAG3, STK11IP, STK3, STK32A, STOX1, STOX2, STPG2, STPG3, STRA6, STRAP, STX11, SULT1C2, SULT2B1, SUN5, SUPV3L1, SUSD1, SVEP1, SVIL, SYCE3, SYCP1, SYDE2, SYN2, SYNE2, SYNJ2, SYNM, SYPL1, SYT11, SYT13, SYT8, SYTL1, SYVN1, TAAR6, TACC2, TACR3, TAF1C, TAF2, TAF4B, TAF6L, TAFA3, TAPBP, TAPBPL, TARS1, TARS3, TAS1R1, TASOR, TASOR2, TATDN3, TAX1BP1, TBC1D23, TBC1D4, TBC1D5, TBCD, TBCEL, TBX19, TBX3, TBXAS1, TBXT, TCERG1L, TCF20, TCF23, TCF3, TCFL5, TCOF1, TDRD6, TDRD9, TEAD4, TEC, TECTA, TENM1, TEP1, TESMIN, TESPA1, TEX13A, TEX47, TFAP4, TFIP11, TG, TGFBRAP1, TGM2, TGM4, TGM5, TGS1, TH, THAP4, THBD, THBS3, THEMIS2, THOP1, THSD7B, TICRR, TIMD4, TIPE3, TJAP1, TJP3, TKT, TKTL1, TLN2, TLR1, TLR10, TLR5, TM6SF2, TM7SF2, TMEM114, TMEM128, TMEM130, TMEM131, TMEM132C, TMEM132E, TMEM175, TMEM176A, TMEM209, TMEM220, TMEM255B, TMEM70, TMEM81, TMEM82, TMEM8B, TMPO, TMPRSS12, TMPRSS13, TMPRSS3, TMPRSS5, TMPRSS9, TMT1B, TNC, TNFRSF11A, TNFRSF11B, TNFRSF13B, TNFRSF18, TNFRSF4, TNFRSF6B, TNFRSF9, TNFSF11, TNFSF4, TNK1, TNPO2, TNRC6C, TNS3, TNXB, TOMM40L, TOP3A, TOP3B, TOP6BL, TOPBP1, TOR2A, TP53BP1, TP53BP2, TP73, TPCN2, TPH2, TPO, TPP2, TPSG1, TPST2, TRAF3IP3, TRANK1, TRAPPC9, TRERF1, TRIM15, TRIM17, TRIM45, TRIM54, TRIM58, TRIM6-TRIM34, TRIML1, TRIO, TRIOBP, TRPC1, TRPM1, TRPM4, TRPV1, TRPV3, TRPV4, TRUB1, TSC2, TSC22D4, TSG101, TSHR, TSHZ2, TSPAN15, TSPEAR, TSPOAP1, TSPYL6, TTBK2, TTC21A, TTC21B, TTC29, TTC31, TTC39A, TTF2, TTI1, TTI2, TTLL2, TTLL4, TTN, TUBAL3, TUBGCP4, TULP4, TUSC3, TXLNA, TYRP1, TYW2, U2SURP, UBE2D1, UBE2Q2, UBE3C, UBE4B, UBR2, UBR4, UBXN4, UBXN6, UCN2, UGGT1, UGGT2, UGT2A2, UGT2A3, ULK1, UMODL1, UNC13A, UNC13C, UNC13D, UNC79, UNC80, UPP1, UPP2, UPRT, UQCR10, URB1, UROD, USH2A, USP16, USP26, USP34, USP38, USP43, USP45, USP53, USP54, USPL1, UTP15, UTP20, UTP6, UTRN, UVRAG, VAMP1, VANGL1, VARS1, VASP, VAT1, VCL, VEGFC, VIL1, VNN1, VPS11, VPS13A, VPS13B, VPS13D, VPS16, VPS18, VPS26C, VPS39, VPS4A, VPS51, VPS53, VPS8, VRK2, VRTN, VSIG10, VSIG4, VTN, VWA2, VWA3B, VWA5B2, VWA8, VWDE, WASF1, WASHC4, WDFY4, WDHD1, WDR1, WDR11, WDR19, WDR36, WDR41, WDR5B, WDR6, WDR86, WDR87, WDR91, WDR97, WFS1, WIPF3, WNK4, WNT8A, WSCD1, WWC2, WWP2, XAB2, XDH, XIRP1, XIRP2, XPR1, XRCC3, XRCC5, XYLB, YEATS2, YJU2, YLPM1, ZACN, ZBED4, ZBTB3, ZBTB4, ZBTB43, ZBTB7A, ZBTB7C, ZBTB9, ZC2HC1C, ZC3H11D, ZC3H12C, ZC3H6, ZC3H7B, ZC3HC1, ZCCHC12, ZCCHC2, ZCCHC7, ZFAND4, ZFAT, ZFC3H1, ZFHX3, ZFHX4, ZFP30, ZFP42, ZFP64, ZFPM1, ZFYVE26, ZMYM4, ZMYND10, ZNF106, ZNF121, ZNF141, ZNF143, ZNF195, ZNF197, ZNF223, ZNF235, ZNF253, ZNF26, ZNF264, ZNF280D, ZNF292, ZNF296, ZNF304, ZNF319, ZNF329, ZNF33A, ZNF347, ZNF350, ZNF382, ZNF398, ZNF407, ZNF444, ZNF467, ZNF473, ZNF474, ZNF486, ZNF491, ZNF493, ZNF514, ZNF528, ZNF536, ZNF566, ZNF567, ZNF571, ZNF573, ZNF598, ZNF599, ZNF609, ZNF624, ZNF629, ZNF662, ZNF667, ZNF681, ZNF682, ZNF684, ZNF7, ZNF71, ZNF717, ZNF721, ZNF730, ZNF747, ZNF75D, ZNF77, ZNF774, ZNF8, ZNF804A, ZNF81, ZNF823, ZNF845, ZNF99, ZP3, ZRANB1, ZSCAN20, ZSCAN22, ZSCAN32, ZSWIM8, ZXDB
Column: 12881_2016_359_MOESM2_ESM.xlsx-all_variants-Unnamed_4

Genes (12): ARHGEF16, CLTCL1, DNAH10, KIF1A, MORN1, NOAZFP, NOP53, PDZD2, PKHD1L1, SPTBN5, SYNGR1, VPS18
Column: 12881_2016_359_MOESM2_ESM.xlsx-primers-Genes

Genes (33): ANKRD36, ANKRD36B, AP3S1, AQP7, BCLAF1, CTBP2, FAM86B2, FOXD4L5, FRG1, FRG2C, GPRIN2, HLA-DRB1, HNRNPCL2, IGSF3, KMT2C, MUC12, NBPF1, NBPF10, NBPF8, PCMTD1, PDE4DIP, PPIAL4G, PRAMEF1, PRIM2, PRSS1, PRSS3, SEC22B, SRGAP2C, TCAF2, TEKT4, ZNF141, ZNF717, ZNG1F
Column: 12881_2016_359_MOESM2_ESM.xlsx-variants_in_all_cases-Unnamed_5

Paper: PMC5178083
